Paper: PMC12148733
Gene lists read by software from the paper's tables and supplementary files (Rummagene). Names were converted to human gene symbols, whatever the organism studied; row order is not kept.

Column: mmc5.xlsx-Supplementary_Table_S5C-Supplementary_Table_S5C_Driver_gene_mutations_of_pMMR-JIACs_for_the_construction_of_phylogenetic_trees
Genes (21): ARID2, C6orf118, FGF12, GABRG3, GOLGA6L6, IGSF21, KIF2B, LIG4, MAGEB3, NAPB, PMS2, ROBO4, SALL3, SH2D3A, SHC1, SLCO1C1, TP53, VPREB3, ZFHX4, ZNF254, ZNF33B

Column: mmc5.xlsx-Supplementary_Table_S5D-Supplementary_Table_S5D_Driver_gene_mutations_of_pMMR-CRACs_for_the_construction_of_phylogenetic_trees
Genes (25): APC, BCL9L, BCORL1, BIRC6, CDH1, EPHA7, FANCD2, FAT3, FAT4, GRIN2A, JUN, KRAS, LRP1B, MTOR, MUC6, PIK3CA, PIK3R1, PTEN, RAF1, SMAD3, SMAD4, TCF7L2, TGIF1, TP53, ZFHX3
